Source: Rummagene, which extracts columns of genes from supplementary tables. Genes are given as human symbols even where the study used another organism, and not in the table's order.

Genes (9): SRSF3, SRSF4, SRSF11, SRSF5, SRSF9, SRSF7, SRSF1, SRSF2, SRSF6
Column: gb-2009-10-10-242.nxml--Gene_name
Caption: SR proteins goes back to studies in Drosophila where genetic screens identified SWAP (suppressor-of-white-apricot) [**1**]  Human genes encoding SR proteinsSFRS1SFRS2SFRS3SFRS4SFRS5SFRS6SFRS7SFRS9SFRS11

Paper: PMC2784316
